Paper: PMC6873571 (part 3 of 4)
Source: Rummagene, which extracts columns of genes from supplementary tables. Genes are given as human symbols even where the study used another organism, and not in the table's order.

Column: 12864_2019_6264_MOESM6_ESM.xlsx-LE-Unnamed_5
Genes (1309): A2ML1, AACS, AADAC, AAK1, AARS1, AASDHPPT, AASS, ABAT, ABCA12, ABCA2, ABCA3, ABCB1, ABCB10, ABCC1, ABCC5, ABCC9, ABCG2, ABHD15, ABHD5, ABRACL, ACACB, ACAT2, ACKR3, ACKR4, ACO1, ACOT9, ACOX2, ACP3, ACSL4, ACTN1, ACVR1, ACVR1B, ADAMTS18, ADAMTS7, ADAMTSL4, ADAP2, ADCY9, ADGRF5, ADGRG2, ADK, ADORA1, ADORA2B, AGPAT5, AGR2, AGT, AGTPBP1, AGTR1, AHCY, AHCYL2, AK2, AKAP7, ALCAM, ALDH1B1, ALDH7A1, ALG10, ALOX12, ALS2, AMD1, AMER1, AMFR, AMY2B, AMZ2, ANAPC5, ANGPTL1, ANK2, ANKRD13C, ANKRD27, ANKRD66, ANO4, ANO9, ANP32E, ANXA1, ANXA2, ANXA7, AOC3, AP1B1, APBB1IP, APEX1, APLP2, APOBEC1, APOD, APPBP2, AQP11, AQP3, AQP5, AREL1, ARFGAP3, ARG2, ARHGAP1, ARHGAP17, ARHGAP18, ARHGAP21, ARHGEF26, ARHGEF28, ARHGEF38, ARID3A, ARID5A, ARL15, ARL3, ARL4C, ARNT2, ARRB1, ARRDC3, ARSA, ARSK, ARSL, ASB15, ASNS, ASXL3, ATG2A, ATP10B, ATP1A1, ATP1B1, ATP1B3, ATP23, ATP2A3, ATP2B4, ATP6V0A1, ATP6V1B1, ATP7B, ATP8A1, ATR, AZIN1, B3GNT2, BACE2, BACH2, BANF1, BCAM, BCAS1, BCAS3, BCAT1, BCL2, BCL2L11, BCL6, BCOR, BHLHE40, BHLHE41, BLNK, BMAL1, BMF, BMP2K, BMX, BPGM, BPNT1, BRI3BP, BTBD3, BTG1, BTG2, C11orf24, C11orf96, C11orf97, C14orf119, C1QBP, C1R, C1S, C1orf21, C1orf210, C21orf91, C2CD4A, C2CD4B, C2orf72, C3, C4A, C4BPA, C6orf52, C7, C9orf72, CA12, CA13, CA3, CACHD1, CACNA1C, CACYBP, CAD, CALCOCO1, CAPG, CAPN2, CARD6, CARD9, CARHSP1, CASP3, CASTOR2, CAT, CBARP, CBFA2T2, CBFB, CBLL1, CBX6, CCDC146, CCDC69, CCDC85C, CCHCR1, CCNB1IP1, CCND3, CCNG1, CCNY, CCSAP, CCT4, CCT6B, CD109, CD200, CD24, CD247, CD74, CDC27, CDC42EP2, CDC42EP3, CDCA7L, CDH16, CDH17, CDH23, CDH6, CDK18, CDK5R1, CDKN1A, CDKN2B, CDV3, CEBPD, CEBPG, CEMIP2, CENPH, CENPS, CEP120, CEP76, CEP85L, CES1, CES3, CFAP100, CFAP44, CFAP69, CFD, CFL1, CFTR, CH25H, CHCHD2, CHDH, CHL1, CHM, CHP2, CHRNA7, CHST15, CHST9, CIB1, CIITA, CISD2, CIT, CITED2, CKAP2L, CKMT1A, CKS2, CLCN4, CLDN1, CLEC2D, CLIC1, CLIC3, CLIP1, CLIP2, CLTRN, CLU, CLUH, CMTM4, CMTM7, CMTR2, CNN2, CNNM1, CNNM2, CNOT2, CNPPD1, CNTN3, COBL, COBLL1, COCH, COG5, COG6, COL23A1, COLEC10, COPS9, COQ8A, COX5A, CP, CPEB4, CPNE1, CREB3, CREB3L2, CREG1, CREM, CROT, CRYAB, CRYBG1, CSNK1G3, CSPP1, CSRP2, CSTF2, CTDSP2, CTH, CTNS, CTSA, CTSC, CTSF, CTSV, CTSZ, CTXN3, CTXND1, CXCL12, CXXC4, CYBRD1, CYCS, CYP1B1, CYP20A1, CYP26A1, CYP26B1, CYP2C9, CYP2J2, CYP4V2, CYP51A1, CYP7A1, DAB2IP, DAG1, DCBLD1, DDIT4L, DDX21, DDX52, DEFB1, DENND5B, DEPDC7, DHCR7, DHDH, DHRS3, DHRS7, DHX34, DIO2, DIPK2A, DLG1, DMD, DMXL2, DNAJB2, DNAJC12, DNAJC3, DNM3, DOK4, DPP3, DPP4, DPYD, DPYSL2, DPYSL3, DST, DTX4, DUS4L, DUSP10, DUSP3, DUSP4, DUSP9, DYM, DYNLL2, EBAG9, EBF1, EBP, ECHDC1, EDNRA, EDNRB, EDRF1, EEF1E1, EEIG2, EFCAB14, EFHD1, EFNA1, EFNA5, EGFL6, EHHADH, EIF4E3, EIF5A, ELF4, ELL2, ELOVL4, ELOVL6, EMB, EMP2, ENDOD1, ENPEP, ENTPD1, ENTPD3, ENTPD5, ENTREP1, EPCIP, EPHA1, EPHB4, EPS8, ERBB3, ERC2, ERICH5, ERMP1, ERVV-1, ESR2, ESYT2, EVC, EVL, EXD2, EXOC6, EXTL3, F5, FA2H, FAAH, FADS1, FAM111A, FAM13A, FAM149A, FAM20B, FAM237A, FAM241A, FAM53B, FAM91A1, FASN, FAXC, FBL, FBXO32, FBXO9, FCGBP, FCGR2B, FCGR3A, FDPS, FEZ2, FGF9, FGFR2, FGFR3, FGL2, FHIP1A, FKBP1A, FKBP4, FMO1, FMO5, FOS, FOSL2, FOXO1, FOXP1, FRAS1, FREM2, FRMD3, FRY, FSD1L, FSTL4, FTH1, FURIN, FUT4, FXYD3, FXYD4, FYN, FZD3, FZD6, FZD8, GAB1, GABARAPL1, GABRP, GADD45A, GADD45B, GALNT12, GALNT15, GALNT2, GALNT4, GALNT7, GALT, GAPDH, GARNL3, GAS2L1, GATM, GBP4, GCLC, GCNT1, GDA, GDAP2, GDF15, GDPD3, GGACT, GINS3, GJB3, GJB4, GJB5, GK, GKAP1, GLIPR1, GLP2R, GM2A, GMDS, GNAQ, GNG2, GNMT, GNPTAB, GOLM1, GOLPH3, GOT1, GOT2, GPC1, GPD1L, GPER1, GPM6A, GPM6B, GPNMB, GPR176, GPR27, GPR83, GPRC5B, GPX3, GRAMD1B, GRB7, GREB1L, GRIK1, GRIN2A, GSTM3, GTF2F2, GTPBP2, GULP1, GZF1, H1-0, H1-10, H1-2, H2AZ1, HDC, HECTD4, HEG1, HIC2, HIP1R, HKDC1, HLA-A, HLA-DMA, HLA-DRB1, HMGB2, HMGCR, HMGCS1, HNF1B, HNMT, HNRNPAB, HOMER1, HPGD, HPS1, HS6ST1, HSD17B7, HSPA12B, HSPA4, HSPH1, HTATIP2, HTR1D, HUNK, HYDIN, IARS1, ID4, IDH1, IDI1, IFFO2, IFI16, IFI27L2, IFI30, IFI6, IFITM1, IFNLR1, IGF2, IGFBP2, IGSF8, IKZF2, IKZF3, IL17RD, IL18R1, IL1A, IL24, IL6R, ILDR1, INHBA, INIP, INPP1, INPP4A, INSIG1, INSR, INTS2, INVS, IQSEC2, IRF2, IRS2, ISCA1, ISOC1, ITGA6, ITGAM, ITGAV, ITGB3, ITGB5, ITGB6, ITIH3, ITIH4, ITM2C, ITPKB, JAK1, JPH1, JPT2, JUNB, KCNC3, KCNJ15, KCNJ16, KCNJ8, KCNK1, KCNMB4, KCTD1, KCTD16, KDM3B, KHNYN, KIAA0930, KIAA1191, KIAA1958, KIF13B, KIF26A, KIF26B, KIF3A, KLF7, KLF9, KLHL3, KLK11, KMO, KNG1, KRT18, KRT19, KRT7, KRT8, KSR2, LAMB3, LAMC3, LAS1L, LCP2, LDB1, LDB2, LDHD, LDLR, LDLRAD3, LGALS3, LGALS8, LGALS9, LGR5, LHFPL2, LIFR, LIMCH1, LIMS1, LIPA, LMNB1, LMNB2, LPCAT2, LRCH1, LRIG3, LRP10, LRRC37A, LRRC66, LRRFIP1, LRRK2, LSAMP, LSS, LYST, M6PR, MACO1, MAFK, MAL, MAN1C1, MAN2A1, MAP1B, MAP1LC3B, MAP2K6, MAP3K13, MAP3K3, MAP4K4, MAPK4, MAPK6, MARS2, MARVELD2, MAT2A, MATN2, MAU2, MBIP, MBOAT1, MBOAT2, MCOLN2, MCTP1, MCTP2, MCU, MDK, MERTK, METTL17, METTL2A, METTL9, MEX3A, MFAP5, MFSD6, MGAT4A, MGAT4D, MGST1, MID1IP1, MID2, MINDY2, MIPOL1, MKRN3, MLLT6, MME, MMP2, MMP8, MOB3B, MOCOS, MOCS1, MOSPD1, MPP4, MPPE1, MPPED2, MPZL1, MRPL50, MRPS35, MRS2, MRTFB, MSANTD4, MSH2, MSMO1, MSX2, MT1A, MT2A, MTCH2, MTHFD2, MTLN, MTMR10, MTMR8, MTSS1, MTURN, MUC1, MUC13, MUC16, MUC4, MUC5AC, MVD, MVP, MYC, MYCBP2, MYH11, MYO1D, MYO5C, MYOM1, MYRFL, N4BP3, NAA20, NAAA, NABP1, NADK, NADK2, NAPB, NARS1, NCAPG, NCF4, NCS1, NDFIP1, NDST3, NDUFC2, NDUFV3, NECTIN4, NEMP2, NENF, NET1, NEURL1B, NFE2L2, NFE2L3, NFKBIZ, NHP2, NIP7, NIPA1, NIPAL3, NMB, NMD3, NMU, NNT, NOL10, NOTCH2, NPAS2, NPAS3, NPHP1, NPNT, NPY, NR1D1, NR1D2, NR2F6, NRCAM, NSDHL, NSG2, NT5C3B, NTAN1, NTM, NTN4, NTNG1, NUDT16, NUP133, NUP205, NUPR1, NXNL2, NXPE3, NXPH3, ODAD2, OLFML2A, OR13F1, OR6B3, ORC2, OSTF1, OTUB2, OTULINL, OVOL2, OXNAD1, OXTR, PACC1, PACSIN2, PADI2, PAM, PAPOLG, PARD3B, PARD6G, PARP16, PAX2, PBLD, PC, PCDH19, PCDH9, PCDHB5, PCDHGA8, PCDHGA9, PCDHGB4, PCK1, PCK2, PCLO, PCSK6, PCTP, PDE5A, PDK1, PDK2, PDK4, PDLIM1, PDLIM3, PDP2, PDXK, PEAK1, PECR, PENK, PER1, PER3, PERP, PFKFB3, PFKP, PGAM1, PGD, PGF, PHGDH, PHYHIPL, PIAS1, PIGB, PIGR, PIK3IP1, PIK3R1, PIK3R2, PINK1, PITPNM3, PIWIL4, PKDCC, PKHD1, PKP2, PLA2G10, PLAGL2, PLCB4, PLCE1, PLCG1, PLCH1, PLCXD3, PLEC, PLEKHA5, PLEKHA7, PLEKHF2, PLEKHG1, PLEKHG4B, PLIN2, PLLP, PLS3, PLXDC2, PLXND1, PMM1, PMVK, PNP, PNPLA2, PNRC1, POF1B, POLH, POLR1A, POLR2B, POLR2M, PPA1, PPARGC1A, PPARGC1B, PPFIBP2, PPP1R14B, PPP1R14C, PPP1R21, PPP1R3D, PPP2R5A, PPP3CC, PRCP, PRDX2, PRIM1, PRKD1, PRMT1, PRMT2IP, PRMT5, PRMT6, PRNP, PROS1, PRPF38B, PRPS1, PRR5L, PRRT1B, PRSS16, PRTFDC1, PRUNE2, PSAP, PSD3, PTGDR, PTGES, PTGES3L, PTGFR, PTGR1, PTK2B, PTK6, PTPN3, PURG, PXN, RAB11FIP1, RAB11FIP4, RAB15, RAB26, RAB27B, RAB3B, RAB3D, RAB3IP, RAB4A, RABEP1, RAPGEF1, RAPGEF2, RASEF, RASGEF1B, RASGRF2, RASGRP1, RASSF6, RAVER2, RBBP8, REG1B, RELL1, REPS1, RETREG1, RFC2, RFFL, RFK, RGMA, RGMB, RGS14, RGS4, RHBDD2, RHBG, RHOB, RHOBTB1, RIMBP2, RIMKLB, RIOK3, RMDN3, RMI1, RNASE4, RNF125, RNF14, RNF144B, RNF152, RNF168, RNF186, RNF19A, RNPC3, RORB, RP1, RPRD1B, RPS6KA5, RSL24D1, RTN4RL1, RUNDC1, RYR2, S100A11, S100A12, S100A2, S100A6, S100A9, S100B, SAA1, SALL1, SAMD12, SAP30, SC5D, SCARA5, SCD, SCIN, SCLT1, SCML1, SCML2, SCN1A, SCNN1B, SCNN1G, SCPEP1, SCUBE3, SDAD1, SDC1, SDCBP2, SEL1L3, SELL, SEMA3A, SEMA3D, SEMA3G, SEMA6D, SEPTIN8, SERPINA11, SERPINB11, SERPINB7, SERPINB8, SERPINE3, SERPING1, SESN1, SESN3, SETD1B, SF3B3, SGMS2, SGPP2, SH3BGRL2, SH3GL2, SH3RF2, SHF, SHISA3, SHISA5, SHQ1, SHROOM1, SIAH2, SIGLEC6, SIPA1L1, SKAP2, SKIC3, SLC12A8, SLC15A1, SLC16A1, SLC18B1, SLC1A1, SLC1A4, SLC24A4, SLC25A12, SLC25A27, SLC25A42, SLC25A6, SLC26A4, SLC27A2, SLC2A1, SLC2A3, SLC2A8, SLC30A2, SLC31A2, SLC35A3, SLC36A1, SLC39A2, SLC43A2, SLC46A3, SLC52A3, SLC5A3, SLC5A6, SLC66A2, SLC6A15, SLC6A6, SLC6A9, SLC7A1, SLC8A1, SLC9A1, SLC9A2, SLC9A4, SLCO1A2, SLCO4C1, SLIT2, SLIT3, SLPI, SMAD3, SMC6, SMIM10, SMIM13, SMIM5, SMPD3, SMPD4, SMTN, SMTNL2, SNED1, SNRPD1, SNRPD3, SNTB1, SNX18, SNX2, SNX30, SNX33, SNX8, SOD2, SORBS2, SORCS1, SOS2, SOWAHA, SOWAHC, SOX12, SOX13, SOX17, SPAG9, SPATA6, SPIN1, SPINK9, SPTSSA, SQLE, SQSTM1, SRGAP3, SRXN1, SSBP2, SSUH2, ST14, ST6GAL1, STAC, STARD4, STAT5A, STAT5B, STC1, STEAP1, STEAP2, STEAP3, STEAP4, STIP1, STK26, STK32B, STK38L, STK39, STMND1, STON2, STOX2, STX18, STXBP1, SUB1, SUCLG2, SUCO, SULF2, SULT1A3, SULT1C4, SUSD1, SUSD6, SYCP2, SYDE2, SYTL5, TBC1D2B, TBC1D30, TBC1D4, TCEA3, TCP11L2, TCTN2, TDG, TEF, TENM1, TENT5C, TET3, TEX15, TF, TGFB2, TGFBR3, THBD, THY1, TINAGL1, TLCD3A, TLCD4, TLK2, TLL1, TLL2, TLR1, TLR4, TLR6, TM7SF2, TMBIM4, TMC7, TMEM100, TMEM140, TMEM144, TMEM165, TMEM185A, TMEM201, TMEM243, TMEM33, TMEM43, TMEM45B, TMEM54, TMEM64, TMEM68, TMEM86A, TMEM87A, TMLHE, TMOD1, TMX3, TNFAIP2, TNFAIP8, TNFRSF11A, TNFRSF1B, TNFRSF21, TNFSF10, TNIK, TNS2, TOMM20, TOMM40, TP53I13, TPCN2, TPPP, TRAF3IP2, TRAF3IP3, TRAF5, TRIB1, TRIM16, TRMT9B, TRPS1, TRPV5, TRPV6, TSC22D3, TSEN15, TSPAN15, TSPAN5, TSPAN8, TSPO, TTC28, TTC39C, TTC7A, TTI1, TTLL7, TUBA1C, TUBA4A, TUBAL3, TUBB, TUBB4B, TXNDC16, TYRO3, UBA6, UBAC1, UBALD2, UBASH3B, UBE2B, UBL3, UBQLN1, UBQLN4, UEVLD, UGP2, UGT8, UNC13D, UNC5D, UNC93A, UNG, UPK3A, UPP1, USH1C, USP1, USP31, USP38, USP43, USP46, USP49, UST, UXS1, VANGL1, VMA21, VPS13C, VPS28, VPS37A, VPS37D, VSIR, VWA5A, WDR45, WDTC1, WNK1, WNK3, WNT2, WWC1, WWC2, XBP1, XPA, YARS1, YBX3, YWHAG, ZBTB16, ZBTB4, ZBTB46, ZBTB7C, ZC2HC1C, ZC3H12A, ZC3H12C, ZCCHC2, ZDBF2, ZDHHC2, ZDHHC3, ZFAND2A, ZFAT, ZFHX3, ZFYVE1, ZFYVE26, ZHX3, ZNF177, ZNF189, ZNF300, ZNF438, ZNF750, ZNF789, ZPBP2, ZSCAN16, ZSWIM3, ZSWIM4, ZSWIM7, ZYG11B

Column: 12864_2019_6264_MOESM6_ESM.xlsx-GE-Unnamed_1
Genes (697): AACS, AAGAB, AASS, ABCB1, ABCB10, ABCB8, ABHD15, ABI3BP, ACACB, ACE, ACLY, ACSL3, ACTL6A, ACVR1B, ADAD1, ADAM9, ADAMTS18, ADCY7, ADGRA3, ADGRB3, ADRA2A, ADSS1, AEBP1, AGMO, AGPS, AGT, AGTR1, AHCY, AHNAK, AK2, AK4, AKT3, ALDH1A3, AMACR, ANKH, ANKRD34B, ANXA13, ANXA3, ANXA4, APAF1, APCDD1, APEX1, APOD, APOO, AQP3, ARFGAP3, ARG2, ARID5A, ARPC5L, ARRB1, ASAH1, ASIC3, ATF7IP2, ATG2A, ATP10D, ATP13A4, ATP1B1, ATP2B4, ATP5F1B, ATP5IF1, ATP5MC3, ATP5PB, ATP6V0D2, ATP6V1B1, ATXN7L1, AUTS2, B3GALT5, B3GLCT, B4GALT6, BACH2, BAIAP3, BASP1, BCAS3, BCL2, BCL6, BHLHA15, BHMT, BMF, BORCS7, BTNL9, C1QA, C1QB, C1QBP, C1QC, C1R, C1S, C2, C3, C4A, C4BPA, CABLES1, CAD, CALCOCO1, CALML4, CALN1, CAMK1D, CAPN5, CAT, CATSPER2, CAV2, CBX7, CCDC190, CCDC34, CCL28, CCND3, CCSER1, CCT2, CCT3, CCT4, CD14, CD180, CD274, CD36, CD38, CD44, CD59, CD74, CD99, CDC25B, CDC42SE1, CDH6, CDKL1, CDKN1B, CEBPD, CEP250, CEP72, CFAP36, CFD, CGN, CHP2, CHPT1, CHRDL1, CITED2, CLDN22, CNIH1, CNNM1, CNST, COG5, COL12A1, COL4A1, COL4A2, COL6A2, COLGALT2, COQ8A, COX7A2, CPED1, CPN1, CPQ, CREB3L4, CREBRF, CRIM1, CRLS1, CRY2, CSF1R, CST6, CTH, CTNS, CTSA, CTSF, CTTNBP2, CTXN3, CXCL10, CYCS, CYP7A1, CYRIA, CYS1, DAD1, DBP, DCDC2, DCLK2, DDIT4L, DDX18, DDX21, DDX52, DGKG, DGKI, DHFR, DHRS3, DHRS4, DISP3, DKK1, DKKL1, DNAJB11, DNAJB5, DNAJC12, DNM1L, DOCK4, DPYD, DUSP4, DUSP9, EBP, EDNRB, EEIG2, EFHD1, EHF, EIF3J, EIF4A1, EIF4E3, ELOVL6, EMX2, ENPP3, ENPP5, ENTPD1, ENTPD5, EPHA7, EPHB3, EPHX2, ERBB2, ERRFI1, ESR1, ETS1, ETV1, F5, FAABTP, FADS1, FAM107A, FAM111A, FAM111B, FAM124A, FAM151B, FAM171B, FAM174B, FAM193B, FAM53B, FASN, FBLN1, FBN2, FBXO32, FCGBP, FDPS, FGF12, FGF7, FGF9, FICD, FKBP14, FLRT2, FMO1, FMOD, FN1, FOSL2, FOXK1, FOXN3, FOXO4, FOXQ1, FRZB, FTH1, FXYD2, FZD4, GAB2, GABARAPL1, GALNT15, GALNT4, GANC, GAPDH, GAREM1, GARNL3, GAS1, GAS2L1, GBE1, GBF1, GBP1, GBP2, GHR, GJA1, GLIS3, GLYATL2, GNAI1, GNB2, GNPTAB, GOT1, GPAM, GPCPD1, GPD1L, GPHN, GPR68, GPSM2, GPX3, GRB7, GRIN2A, GRN, GSTA4, GSTM3, HACD4, HDAC4, HDC, HHAT, HHIP, HMGCR, HMGCS1, HOMER1, HOXA10, HP, HPD, HPGD, HPS3, HS6ST1, HSPA4, HSPE1, IFITM1, IGF1, IGF2, IGF2R, IGFBP2, IGFBP5, IGFBP7, IL17RB, IL17REL, IL1A, ILF2, INSR, INTS6L, IRAK3, IRF1, IRS2, ITGB5, ITIH3, ITM2B, ITM2C, ITSN2, JADE2, JPH3, JPH4, JPT2, KALRN, KCNJ16, KCNQ1, KCTD12, KCTD4, KGD4, KIF1A, KLF11, KLF15, KLF8, KLF9, KLHDC7A, KLHL21, KMO, KNG1, KRT18, KRT19, KRT8, KYNU, L3MBTL3, LAMA2, LAMB1, LAMC3, LARGE2, LBH, LDHA, LGALS1, LIF, LMTK2, LNPEP, LONRF1, LRIG3, LRP1, LRP4, LRP8, LRRC75A, LSS, LTBP4, LY96, LZTS3, MAGI1, MAGI2, MANF, MAP3K20, MAP3K3, MAX, MAZ, MDGA2, MDH2, ME1, ME2, MEIS1, METTL17, MICOS10, MIDEAS, MIGA1, MLLT6, MLPH, MOB3B, MOB4, MOCOS, MOCS1, MPHOSPH6, MPV17L, MPZL2, MRPS28, MSH2, MSH3, MSMO1, MT1A, MTARC2, MTCH2, MTHFD1, MTMR7, MUC6, MVK, MVP, MXRA8, MYBL2, MYRF, N4BP1, NATD1, NAV3, NBEA, NCAPG, NCOA7, NDP, NDUFA5, NDUFA7, NDUFAB1, NDUFAF5, NDUFS5, NEDD9, NELL2, NID1, NLRC5, NMB, NOS1, NPHP3, NPR2, NR1D1, NR2F2, NR3C2, NTAQ1, NUCB2, NUP133, NUPR1, OAT, OLA1, OPTC, ORMDL3, OSBPL11, OSBPL5, OVOL1, P4HA1, PACS1, PADI2, PAPOLG, PAPPA, PAQR5, PAQR7, PAQR8, PCMTD2, PDE4D, PDE6C, PDE8B, PDGFRB, PDK4, PDLIM4, PDZK1, PFKFB3, PFKP, PGK1, PGM3, PIK3IP1, PKP2, PLA2G3, PLAGL1, PLBD2, PLCE1, PLPP3, PLSCR4, PLXDC2, PLXND1, PMEPA1, PMM1, POPDC1, PPIA, PPM1D, PPM1H, PRCP, PRDX3, PRELID2, PRELID3B, PRELP, PREP, PRICKLE1, PRKCE, PROB1, PROS1, PRR16, PRTG, PSMD1, PSMD14, PSMD5, PSMD9, PTCH1, PTGDR, PTGIS, PTPN13, PTPRC, PTTG1, PXDC1, PXDN, PXN, RAB15, RAI1, RASGEF1B, RASSF4, RBP4, RBX1, RDH10, RDH11, REL, RESF1, RGS7, RHBDL2, RHOBTB2, RHOV, RIN2, RLBP1, RNASEL, RNF145, RNF149, RNF152, RNF157, RNF19B, RNF24, ROR2, RPA1, RPA2, RPF2, RPL22L1, RPRD1B, RTN4RL1, RUSC2, S100A11, S100A16, S1PR1, SAMHD1, SAP30, SATB1, SCARA5, SCARB1, SCARF1, SCD5, SCIN, SCML4, SDCBP, SEC23B, SELL, SEMA3D, SEMA4B, SEMA4D, SEMA5A, SEMA6A, SERPINE1, SERPING1, SESN1, SGPP1, SH2D3A, SH3GL2, SH3KBP1, SHROOM2, SIRPA, SKA2, SLC10A6, SLC1A1, SLC23A1, SLC25A1, SLC25A21, SLC25A29, SLC25A34, SLC25A5, SLC27A2, SLC2A12, SLC2A13, SLC2A3, SLC39A2, SLC40A1, SLC43A2, SLC46A3, SLC5A6, SLC60A1, SLC6A8, SLC7A2, SLC8A1, SLCO4C1, SLF1, SMAD3, SMIM3, SMPDL3A, SMPDL3B, SNED1, SNX2, SNX30, SNX5, SOAT1, SOD3, SORCS1, SORD, SPATA13, SPDEF, SPHKAP, SPRY2, SPRY3, SQSTM1, SRP14, SRPRB, SSBP2, ST14, STAC, STARD4, STEAP2, STEAP3, STXBP5, STYK1, SUB1, SULF1, SULT1A3, SUN2, SUSD6, SYNC, SYNJ2, TC2N, TCF7L2, TCP11L2, TDG, TDRKH, TEF, TENT5A, TEP1, TFRC, THEM5, THRA, TLCD3A, TLR4, TLR8, TMEM100, TMEM45B, TMEM86A, TMT1A, TMTC4, TNFSF10, TNRC18, TNS1, TNS2, TP53I13, TPD52L1, TPGS2, TPST2, TRAF3IP3, TRIB1, TRIM25, TRPM4, TSEN15, TSHZ2, TSPAN5, TTC3, TTC39A, TUBB, TXNIP, UAP1L1, UBALD2, UBE2N, UBXN2B, USP14, USP5, UTP20, VAMP7, VASN, VAV3, VDAC1, VDAC2, VEGFA, VPS28, VPS37A, VSIG10, WARS2, WDR81, WEE1, WFDC2, WNK1, WWP2, YEATS4, YIF1B, YIPF4, YPEL3, ZBTB16, ZC3H12C, ZC3H12D, ZDBF2, ZFAND2A, ZFAT, ZFP36L1, ZFP36L2, ZHX2, ZHX3, ZMIZ1, ZNF217, ZNF395, ZNF608, ZNF697, ZNF862

Column: 12864_2019_6264_MOESM6_ESM.xlsx-GE-Unnamed_2
Genes (88): ACLY, ACOT4, ADGRA3, ADSS1, AGMO, AMY2A, AMY2B, ATP2B4, ATP5F1B, ATP5IF1, ATP5MC3, ATP5PB, B3GLCT, C1QC, C4A, CA2, CCDC116, CCL28, CCT3, CD274, CDH26, CFAP36, CFD, CLDN24, CNIH1, COL6A1, CPQ, CTTNBP2, CYCS, DHRS4, EDNRB, ENTPD1, ESR1, FBXO32, FOXN3, FOXO4, GALNT15, GAPDH, GAREM1, GJA1, HACD4, IGF2, IGF2R, IRF1, JADE2, KALRN, KCNQ1, KNG1, LRRC75A, LY96, MAGI1, MAZ, MOB4, MSMO1, MT1A, MT2A, MTARC2, MUC16, NOS1, NR3C2, P4HA1, PAPPA, PAQR7, PIK3R3, PMEPA1, PPIA, PROS1, PTGIS, PTPRC, PTTG1, SERPINE1, SLC1A1, SLC23A1, SLC47A2, SLF1, SMAD3, SRPRB, SULT1A1, SULT1C4, SUSD6, TIMM23, TLR7, TMEM14C, TNFSF10, TNS2, TUBB2A, VEGFA, WNK1

Column: 12864_2019_6264_MOESM6_ESM.xlsx-GE-Unnamed_5
Genes (732): AACS, AAGAB, AASS, ABCB1, ABCB10, ABCB8, ABHD15, ABI3BP, ACACB, ACE, ACLY, ACOT4, ACSL3, ACTL6A, ACVR1B, ADAD1, ADAM9, ADAMTS18, ADCY7, ADGRA3, ADGRB3, ADRA2A, ADSS1, AEBP1, AGMO, AGPS, AGT, AGTR1, AHCY, AHNAK, AK2, AK4, AKT3, ALDH1A3, AMACR, AMY2B, ANKH, ANKRD34B, ANXA13, ANXA3, ANXA4, APAF1, APCDD1, APEX1, APLF, APOD, APOO, AQP3, ARFGAP3, ARG2, ARID5A, ARPC5L, ARRB1, ASAH1, ASIC3, ATF7IP2, ATG2A, ATP10D, ATP13A4, ATP1B1, ATP2B4, ATP5F1B, ATP5IF1, ATP5MC3, ATP5PB, ATP6V0D2, ATP6V1B1, ATXN7L1, AUTS2, B3GALT5, B3GLCT, B4GALT6, BACH2, BAIAP3, BASP1, BCAS3, BCL2, BCL6, BHLHA15, BHMT, BMF, BORCS7, BTNL9, C11orf96, C12orf75, C1QA, C1QB, C1QBP, C1QC, C1R, C1S, C2, C3, C4A, C4BPA, C4orf36, C6orf52, CA2, CABLES1, CAD, CALCOCO1, CALML4, CALN1, CAMK1D, CAPN5, CAT, CATSPER2, CAV2, CBX7, CCDC116, CCDC190, CCDC34, CCL28, CCL3L1, CCND3, CCSER1, CCT2, CCT3, CCT4, CD14, CD180, CD24, CD274, CD36, CD38, CD44, CD59, CD74, CD99, CDC25B, CDC42SE1, CDH26, CDH6, CDKL1, CDKN1B, CEBPD, CEP250, CEP72, CFAP36, CFD, CGN, CHP2, CHPT1, CHRDL1, CITED2, CLDN22, CNIH1, CNNM1, CNST, COG5, COL12A1, COL4A1, COL4A2, COL6A1, COL6A2, COLGALT2, COQ8A, COX7A2, CPED1, CPN1, CPQ, CREB3L4, CREBRF, CRIM1, CRLS1, CRY2, CSF1R, CST6, CTH, CTNS, CTSA, CTSF, CTTNBP2, CTXN3, CXCL10, CYCS, CYP2C18, CYP2C9, CYP7A1, CYRIA, CYS1, DAD1, DBP, DCDC2, DCLK2, DDIT4L, DDX18, DDX21, DDX52, DGKG, DGKI, DHFR, DHRS3, DHRS4, DISP3, DKK1, DKKL1, DNAJB11, DNAJB5, DNAJC12, DNM1L, DOCK4, DPYD, DUSP4, DUSP9, EBP, EDNRB, EEIG2, EFHD1, EHF, EIF3J, EIF4A1, EIF4E3, ELOVL6, EMX2, ENPP3, ENPP5, ENTPD1, ENTPD5, EPHA7, EPHB3, EPHX2, ERBB2, ERRFI1, ESR1, ETS1, ETV1, F5, FAABTP, FADS1, FAM107A, FAM111A, FAM111B, FAM124A, FAM151B, FAM171B, FAM174B, FAM193B, FAM53B, FASN, FBLN1, FBN2, FBXO32, FCGBP, FDPS, FGF12, FGF7, FGF9, FICD, FKBP14, FLRT2, FMO1, FMOD, FN1, FOSL2, FOXK1, FOXN3, FOXO4, FOXQ1, FRZB, FTH1, FXYD2, FZD4, GAB2, GABARAPL1, GALNT15, GALNT4, GANC, GAPDH, GAREM1, GARNL3, GAS1, GAS2L1, GBE1, GBF1, GBP1, GBP2, GBP4, GHR, GJA1, GLIS3, GLYAT, GLYATL2, GNAI1, GNB2, GNPTAB, GOT1, GPAM, GPCPD1, GPD1L, GPHN, GPR68, GPSM2, GPX3, GRB7, GRIN2A, GRN, GSTA4, GSTM3, H1-2, H2AC20, HACD4, HDAC4, HDC, HHAT, HHIP, HLA-DMB, HLA-DQA1, HLA-DRA, HLA-DRB1, HMGCR, HMGCS1, HOMER1, HOXA10, HP, HPD, HPGD, HPS3, HS6ST1, HSPA4, HSPE1, IFITM1, IGF1, IGF2, IGF2R, IGFBP2, IGFBP5, IGFBP7, IGLL5, IL17RB, IL17REL, IL1A, ILF2, INSR, INTS6L, IRAK3, IRF1, IRS2, ITGB5, ITIH3, ITM2B, ITM2C, ITSN2, JADE2, JPH3, JPH4, JPT2, KALRN, KCNJ16, KCNQ1, KCTD12, KCTD4, KGD4, KIF1A, KLF11, KLF15, KLF8, KLF9, KLHDC7A, KLHL21, KMO, KNG1, KRT18, KRT19, KRT8, KYNU, L3MBTL3, LAMA2, LAMB1, LAMC3, LARGE2, LBH, LCMT1, LDHA, LGALS1, LIF, LMTK2, LNPEP, LONRF1, LRIG3, LRP1, LRP4, LRP8, LRRC75A, LSS, LTBP4, LY96, LZTS3, MAGI1, MAGI2, MANF, MAP3K20, MAP3K3, MAX, MAZ, MDGA2, MDH2, ME1, ME2, MEIS1, METTL17, MICOS10, MIDEAS, MIGA1, MLLT6, MLPH, MOB3B, MOB4, MOCOS, MOCS1, MPHOSPH6, MPV17L, MPZL2, MRPS28, MSH2, MSH3, MSMO1, MT1A, MT2A, MTARC2, MTCH2, MTHFD1, MTMR7, MUC16, MUC6, MVK, MVP, MXRA8, MYBL2, MYRF, N4BP1, NATD1, NAV3, NBEA, NCAPG, NCOA7, NDP, NDUFA5, NDUFA7, NDUFAB1, NDUFAF5, NDUFS5, NEDD9, NELL2, NID1, NLRC5, NMB, NOS1, NPHP3, NPR2, NR1D1, NR2F2, NR3C2, NTAQ1, NUCB2, NUP133, NUPR1, OAT, OLA1, OPTC, ORMDL3, OSBPL11, OSBPL5, OVOL1, P4HA1, PACS1, PADI2, PAPOLG, PAPPA, PAQR5, PAQR7, PAQR8, PCMTD2, PDE4D, PDE6C, PDE8B, PDGFRB, PDK4, PDLIM4, PDZK1, PFKFB3, PFKP, PGK1, PGM3, PIK3IP1, PIK3R3, PKP2, PLA2G10, PLA2G3, PLAGL1, PLBD2, PLCE1, PLPP3, PLSCR4, PLXDC2, PLXND1, PMEPA1, PMM1, POGLUT3, POPDC1, PPIA, PPM1D, PPM1H, PRCP, PRDX3, PRELID2, PRELID3B, PRELP, PREP, PRICKLE1, PRKCE, PROB1, PROS1, PRR16, PRTG, PSMD1, PSMD14, PSMD5, PSMD9, PTCH1, PTGDR, PTGIS, PTPN13, PTPRC, PTTG1, PXDC1, PXDN, PXN, RAB15, RAI1, RASGEF1B, RASSF4, RBP4, RBX1, RDH10, RDH11, REL, RESF1, RGS7, RHBDL2, RHOBTB2, RHOV, RIN2, RLBP1, RNASEL, RNF145, RNF149, RNF152, RNF157, RNF19B, RNF24, ROR2, RPA1, RPA2, RPF2, RPL22L1, RPRD1B, RTN4RL1, RUSC2, S100A11, S100A16, S1PR1, SAMHD1, SAP30, SATB1, SCARA5, SCARB1, SCARF1, SCD5, SCIN, SCML4, SDCBP, SEC23B, SELL, SEMA3D, SEMA4B, SEMA4D, SEMA5A, SEMA6A, SERPINE1, SERPING1, SESN1, SGPP1, SH2D3A, SH3GL2, SH3KBP1, SHROOM2, SIRPA, SKA2, SLC10A6, SLC1A1, SLC23A1, SLC25A1, SLC25A21, SLC25A29, SLC25A34, SLC25A5, SLC27A2, SLC2A12, SLC2A13, SLC2A3, SLC39A2, SLC40A1, SLC43A2, SLC46A3, SLC47A2, SLC5A6, SLC60A1, SLC6A8, SLC7A2, SLC8A1, SLCO4C1, SLF1, SMAD3, SMIM3, SMPDL3A, SMPDL3B, SNED1, SNX2, SNX30, SNX5, SOAT1, SOD3, SORCS1, SORD, SPATA13, SPDEF, SPHKAP, SPRY2, SPRY3, SQSTM1, SRP14, SRPRB, SSBP2, ST14, STAC, STARD4, STEAP2, STEAP3, STXBP5, STYK1, SUB1, SULF1, SULT1A3, SULT1C4, SUN2, SUSD6, SYNC, SYNJ2, TC2N, TCF7L2, TCP11L2, TDG, TDRKH, TEF, TENT5A, TEP1, TFRC, THEM5, THRA, TIMM23, TLCD3A, TLR4, TLR8, TMEM100, TMEM14C, TMEM45B, TMEM86A, TMT1A, TMTC4, TNFSF10, TNRC18, TNS1, TNS2, TP53I13, TPD52L1, TPGS2, TPST2, TRAF3IP3, TRIB1, TRIM25, TRPM4, TSEN15, TSHZ2, TSPAN5, TTC3, TTC39A, TUBB, TXNIP, UAP1L1, UBALD2, UBE2N, UBXN2B, UGT2B17, USP14, USP5, UTP20, VAMP7, VASN, VAV3, VDAC1, VDAC2, VEGFA, VPS28, VPS37A, VSIG10, WARS2, WDR81, WEE1, WFDC2, WNK1, WWP2, YEATS4, YIF1B, YIPF4, YPEL3, ZBTB16, ZC3H12C, ZC3H12D, ZDBF2, ZFAND2A, ZFAT, ZFP36L1, ZFP36L2, ZHX2, ZHX3, ZMIZ1, ZNF217, ZNF395, ZNF608, ZNF697, ZNF862

Column: 12864_2019_6264_MOESM6_ESM.xlsx-BV-Unnamed_1
Genes (1138): A4GALT, AARS1, ABCA2, ABCA6, ABCA7, ABCC5, ABCE1, ABCF2, ABCG1, ABHD4, ACAA1, ACACB, ACAN, ACE, ACP5, ACSS1, ACTA2, ACTG2, ACTN1, ACTN4, ACTR3, ACVR2B, ADAM22, ADAMTS8, ADAMTS9, ADD2, ADGRA3, ADGRB3, ADGRF5, ADGRV1, ADIRF, AFAP1, AGAP3, AGPS, AGTR1, AKAP6, ALDH18A1, ALDH1L2, ALDH6A1, ALG14, AMD1, AMOTL1, ANG, ANGPT1, ANGPTL1, ANOS1, ANPEP, ANXA1, ANXA2, ANXA3, ANXA5, ANXA6, AP1B1, APLNR, ARAP2, ARAP3, ARCN1, ARF4, ARHGAP22, ARHGAP32, ARHGAP42, ARHGEF37, ARHGEF38, ARL1, ARMCX3, ARRDC1, ASAH1, ASAP2, ASB2, ASIC3, ASMTL, ASNS, ASPSCR1, ATF7IP2, ATG2A, ATL3, ATM, ATN1, ATP10A, ATP1A1, ATP1A2, ATP2A2, ATP2B4, ATP5F1B, ATP5MC2, ATP5ME, ATP6V1C2, ATP7A, ATP8A1, ATP9A, AUTS2, AVIL, B4GALNT3, BAG2, BAHCC1, BAHD1, BAIAP2L1, BCL2L11, BCL6, BET1, BHLHA15, BMF, BMPR1B, BMX, BPNT2, BRCA2, BRF1, BRI3, BTBD10, BTC, C1D, C3, C4A, CACNA2D1, CACNB2, CACYBP, CADPS2, CALCOCO1, CALHM5, CALM1, CALM2, CALR, CALU, CAP1, CAP2, CAPN2, CARD10, CARHSP1, CASQ2, CASZ1, CAV1, CAV2, CAVIN3, CBX5, CCDC146, CCDC149, CCDC190, CCDC88A, CCDC90B, CCDC9B, CCL24, CCN1, CCN3, CCND2, CCND3, CCNG2, CCNI, CCSER1, CD320, CD82, CDC14A, CDC42, CDC42EP1, CDC50B, CDCP1, CDH1, CDH6, CDK14, CDK2AP1, CDK6, CDKL2, CDKN1B, CDKN1C, CDO1, CDON, CDR2, CDS1, CEBPD, CENPE, CENPI, CEP95, CES3, CFAP43, CFAP46, CFD, CFL1, CFL2, CFTR, CGN, CHD7, CHDH, CHSY1, CIRBP, CKAP2, CKAP4, CKB, CLCN3, CLCN7, CLDN3, CLDN4, CLDN7, CLEC3B, CLGN, CLIC1, CLIC4, CLINT1, CLIP3, CLSTN3, CLTB, CLTC, CLTRN, CMTM4, CNIH1, CNN1, CNN2, CNNM2, CNNM3, CNTN1, COBL, COG1, COL11A1, COL14A1, COL27A1, COL8A1, COLGALT2, COPA, COPB1, COPB2, COPG1, COPZ2, COQ8A, CORO1C, COX7A2, CPED1, CPM, CPSF2, CPXM2, CREB3L1, CREG1, CREM, CRISPLD1, CRY2, CRYAB, CSE1L, CSF1R, CSPG4, CSRNP3, CSRP1, CSRP2, CSTF2, CTBP2, CTDSP2, CTDSPL, CTNNA3, CTSD, CTSF, CTTNBP2, CUL7, CXCL14, CYB561, CYCS, CYP20A1, CYRIA, DAAM1, DBP, DCBLD2, DCDC2, DDAH1, DDR1, DDX1, DDX18, DDX21, DEF8, DENND11, DGKQ, DHTKD1, DHX9, DIPK2A, DKC1, DKK1, DLL1, DMD, DNAH11, DNAH12, DNAH5, DNAH6, DNAI3, DNAJB11, DNAJB5, DNAJC10, DNM1L, DNMT1, DOCK6, DOCK7, DOK6, DPF3, DPT, DSC2, DSE, DSG2, DSP, DSPP, DSTN, DUSP7, DYNC1I2, DYNLT3, ECM2, ECT2, EEIG2, EFEMP1, EFHD1, EFNA1, EFR3A, EGFL7, EHF, EIF2S1, EIF3F, EIF3G, EIF3J, EIF3L, EIF4E, EIF4G1, EIF5A, ELAPOR1, ELAPOR2, ELAVL1, EML1, ENAH, ENDOD1, ENPP5, ENTPD7, ENTREP1, EPB41L5, EPCAM, EPHA3, EPHB4, EPHX1, EPPK1, EPRS1, ERBB3, ERF, ERH, ESRP1, ETV5, EXOC6, F8, FABP4, FADS1, FADS3, FAM110D, FAM111A, FAM114A1, FAM162B, FAM167A, FAM193A, FAM53B, FAT3, FBN2, FBXL19, FBXL22, FBXW4, FERMT2, FGGY, FHL1, FIBIN, FILIP1L, FKBP14, FKBP5, FKBP7, FLCN, FLNA, FLNC, FMO5, FOXC2, FOXK1, FOXO3, FSTL4, FTL, FURIN, FZD1, FZD5, GABRA1, GABRB2, GABRP, GADD45A, GADD45B, GALNT16, GALNT5, GALNTL5, GANC, GAPDH, GATM, GBF1, GEM, GFPT1, GIGYF1, GJA5, GJC1, GLDN, GLI4, GLIPR2, GLMP, GLRB, GLUL, GMPS, GNB5, GNG2, GNL3, GOLGA3, GOLT1B, GORASP2, GPC4, GPC6, GPCPD1, GPR146, GPR160, GPR180, GPR21, GPRC5C, GPT2, GPX7, GPX8, GRB7, GRHL2, GRIK1, GRN, GSTA1, GXYLT2, HACD3, HACL1, HAND2, HAUS6, HDAC4, HDAC7, HELLS, HEPHL1, HEXD, HGS, HID1, HIF3A, HIPK2, HMOX2, HNF1B, HNRNPA3, HNRNPDL, HOOK1, HOOK3, HOXB3, HOXB5, HOXB6, HPS1, HSD17B7, HSP90AA1, HSP90B1, HSPA13, HSPA14, HSPA2, HSPA4, HSPA5, HSPA8, HSPB8, HSPH1, HTR2A, HTR2B, HYDIN, HYOU1, IBTK, ID2, ID4, IER3, IFT122, IFT46, IGDCC3, IGF1, IGF2BP2, IKBIP, IL10RA, IL11RA, IL33R, IL3RA, INTS2, IPO11, IQGAP1, IQSEC2, IRAG1, IRF2BP1, IRF6, IRS1, IRS2, ITGA3, ITGA7, ITGA9, ITGB1, ITGB8, ITGBL1, ITIH3, ITPR3, IVNS1ABP, JADE2, JPH2, KATNBL1, KBTBD4, KCNA5, KCNAB1, KCNE4, KCNK1, KCNMB1, KCTD10, KCTD14, KCTD20, KDELR2, KDELR3, KDM6B, KIF1A, KIF21A, KIF21B, KIF26A, KIF5B, KIFAP3, KLF15, KLF5, KLF9, KLHL23, KLHL42, KNL1, KPNA1, KPNA2, KPNA3, KREMEN1, KRT19, KRT8, KRT80, L1CAM, LAMA1, LAMA2, LAMA3, LAMC3, LANCL3, LDB1, LDB3, LDHA, LDLR, LEF1, LFNG, LGALSL, LGI2, LIMCH1, LIMK2, LIPA, LLGL1, LLGL2, LMAN1, LMNB2, LMO3, LMOD1, LMTK2, LPP, LRATD1, LRATD2, LRP10, LRP2, LRP2BP, LRPAP1, LRPPRC, LRRC45, LRRC59, LRRFIP2, LRRN1, LSM12, LTBP1, LY96, MAF1, MAGED1, MAGI3, MAL2, MAML3, MANF, MAOB, MAP1B, MAP2, MAP3K11, MAP3K7CL, MAP3K8, MAP7, MAPRE1, MAPT, MARK1, MAST3, MBNL3, MCAM, MCF2L, MCM2, MCM3, MCM4, MCM6, MDH2, MED28, MEGF9, MEOX1, MEP1B, MEST, MET, METTL17, MFSD6, MGP, MGRN1, MGST1, MIDN, MLLT6, MLXIP, MME, MMP15, MNT, MOCS1, MORC4, MORF4L1, MORF4L2, MOXD1, MPHOSPH6, MPND, MRPL12, MRPL40, MSANTD3, MSN, MSRB3, MSX1, MT1A, MTCH1, MTCL1, MTHFR, MTPN, MTURN, MUC1, MXI1, MXRA8, MYBL1, MYH11, MYH14, MYL6, MYL9, MYLK, MYO10, MYO1B, MYO1D, MYO5A, MYO5B, MYO5C, MYOCD, MYOM1, NAA50, NAALAD2, NAALADL2, NADSYN1, NANOS1, NAPRT, NATD1, NBAS, NBEAL2, NBL1, NCALD, NCS1, NDRG2, NDST3, NECAB3, NECTIN2, NEK6, NEXN, NF2, NFATC1, NFKBID, NHERF1, NHP2, NHSL3, NIBAN1, NIBAN2, NIPAL4, NIT1, NIT2, NMD3, NOL4L, NOLC1, NOP16, NOP58, NPDC1, NPY1R, NR1D1, NR1H3, NR4A3, NTRK3, NUCB2, NUF2, NUP205, NUP43, NUPR1, NUTF2, OGN, OPTN, OXA1L, P4HA2, PACS1, PALLD, PALM2AKAP2, PAPSS1, PAPSS2, PARK7, PATJ, PCDH1, PCDH12, PCDH15, PCDH7, PCGF5, PCLAF, PCNA, PCNX3, PDE2A, PDE5A, PDE9A, PDGFD, PDGFRB, PDIA3, PDIA4, PDIA5, PDK1, PDLIM3, PDLIM5, PDLIM7, PEAR1, PEG10, PENK, PER1, PER2, PERP, PFN1, PGAM1, PGK1, PGRMC1, PHF6, PHGDH, PHLDA1, PHLDB1, PIK3IP1, PIM3, PINK1, PIP4K2C, PIP5K1B, PITPNC1, PKDCC, PKHD1L1, PKIA, PKN1, PLA2G7, PLA2R1, PLBD2, PLCB1, PLCB4, PLCD1, PLCE1, PLD1, PLEKHA5, PLEKHF1, PLLP, PLPP2, PLPP4, PLS3, PLXNA4, PLXNB2, PLXND1, PML, PMS1, PNPLA2, PNPLA6, PNPLA7, PNRC1, POLA1, POLE, POLR1D, POLR2H, POMP, POPDC2, PPARA, PPARGC1A, PPDPF, PPFIBP2, PPIA, PPIB, PPIC, PPM1H, PPP1CB, PPP1R12A, PPP1R13B, PRDM16, PRDM5, PRDX4, PRDX5, PREPL, PRKD2, PRKG1, PRNP, PRR16, PRRC1, PRRG1, PRRG4, PRSS35, PRUNE2, PRXL2A, PSAP, PSMD1, PSMD10, PSMD14, PSPH, PTCHD1, PTER, PTGER2, PTGES3L, PTMS, PTPRD, PTPRF, PTPRT, PTTG1IP, PUS7, PYCR1, PYGM, QTRT2, RAB11FIP1, RAB15, RAB1A, RAB23, RAB43, RADIL, RALGAPA2, RALGDS, RALY, RAN, RANBP1, RANBP17, RAP1GAP, RAPGEF1, RAPGEF3, RASAL2, RASGEF1B, RASSF2, RASSF3, RASSF6, RBM24, RBM3, RBM47, RBP4, RBPMS2, RCAN1, RCN1, RCN2, RCN3, RECQL, REXO2, RFX6, RGL2, RGS17, RGS5, RHBDD2, RHBDL2, RHOBTB1, RHOF, RHPN2, RIN2, RIPOR3, RNASEL, RNF128, RNF144A, RNF152, RNF187, RNF19B, RNF223, RNPEPL1, ROMO1, RORC, RPN1, RPN2, RPS28, RREB1, RSL1D1, RSL24D1, RSU1, RYR3, S100A1, S100A10, S100A11, S100A6, S1PR3, SACK1H, SAE1, SALL1, SALL2, SAMD4A, SAMM50, SAR1A, SART1, SAT1, SATB1, SBSPON, SCARF1, SCD, SCIN, SCNN1A, SCUBE3, SDK2, SEC16B, SEC23A, SEC24A, SEC24D, SEC31A, SELENOP, SELL, SEMA3C, SEMA3D, SEMA3G, SEMA4F, SEMA6C, SEPTIN11, SEPTIN7, SERPINE1, SERPINH1, SESTD1, SETD1B, SF3B3, SFXN3, SGCZ, SH3BGRL, SHANK2, SHANK3, SHMT1, SHROOM1, SIPA1L3, SIRPA, SKA2, SLC10A7, SLC12A2, SLC14A1, SLC15A2, SLC16A1, SLC16A7, SLC22A3, SLC24A4, SLC25A29, SLC26A11, SLC28A3, SLC30A2, SLC35B4, SLC35E3, SLC37A1, SLC37A4, SLC38A1, SLC39A2, SLC39A8, SLC40A1, SLC41A2, SLC43A2, SLC44A4, SLC46A2, SLC46A3, SLC4A7, SLC5A1, SLC5A6, SLC6A17, SLC6A20, SLC6A6, SLC75A1, SLC8A1, SLMAP, SMARCD3, SMC2, SMCR8, SMPDL3A, SMU1, SMURF1, SNED1, SNN, SNRNP27, SNRPD1, SNRPG, SNX33, SOAT1, SOCS2, SOCS4, SOD3, SORCS1, SORCS2, SORL1, SOX12, SOX13, SOX17, SOX18, SPAG16, SPARCL1, SPATA13, SPC25, SPCS3, SPEF2, SPINT2, SPNS2, SPON1, SQSTM1, SRFBP1, SRL, SRP14, SRPRB, SSB, ST6GALNAC2, ST6GALNAC4, ST6GALNAC6, STAB1, STARD3, STAT6, STEAP4, STIP1, STK36, STRBP, STT3A, STX3, STXBP2, SUCLA2, SUCO, SYNGR2, SYNJ2, SYT13, TACC2, TACSTD2, TAF4B, TAF6L, TAGLN, TAL1, TBC1D22A, TBC1D8B, TC2N, TCAIM, TCEAL9, TCIRG1, TCP1, TCP11L2, TDG, TEF, TENM3, TET3, TGFB3, TGIF1, THBD, THNSL2, TIAM1, TIE1, TIMP1, TLCD3A, TMBIM4, TMC7, TMED3, TMED5, TMEM106A, TMEM165, TMEM182, TMEM200A, TMEM204, TMEM263, TMEM65, TMEM70, TMEM72, TMEM87A, TMEM94, TMPRSS2, TNC, TNFAIP3, TNFRSF21, TNFSF4, TNRC18, TNS2, TOMM40L, TOPBP1, TP53INP1, TPD52L1, TPM1, TPM2, TPM4, TRAM1, TRIM25, TRIM36, TRPV2, TSC1, TSLIG3A, TSPAN1, TSPAN17, TST, TTC38, TTLL7, TUBA1A, TUBA1B, TUBA4A, TUBB, TUBB6, TWF1, UBA2, UBALD2, UBE2K, UBE2N, UBXN1, UGGT2, UGT8, UHRF1, ULK4, UNKL, USO1, VCL, VGLL3, VIPAS39, WBP2, WDR11, WDR17, WDR36, WDR45, WFDC1, WIF1, WLS, XK, XPO5, YES1, YPEL3, YPEL5, YWHAB, YWHAG, YWHAH, YWHAQ, YWHAZ, ZBTB4, ZBTB7B, ZC2HC1A, ZDBF2, ZER1, ZFAT, ZFP36L2, ZFYVE1, ZMYND8, ZNF106, ZNF217, ZNF358, ZNF367, ZNF438, ZNF467, ZNF687, ZNF697, ZNF703, ZNRF1, ZSCAN29
